Paper: PMC12455281
Gene lists read by software from the paper's tables and supplementary files (Rummagene). Names were converted to human gene symbols, whatever the organism studied; row order is not kept.

Column: Supplementary_Data2.pdf-0-Gene_symbol
Genes (7): PSAT1, SOS1, ETNK1, GPD2, ACTB, IDH1, PLA2G4A
